Paper: PMC9852567
Source: Rummagene, which extracts columns of genes from supplementary tables. Genes are given as human symbols even where the study used another organism, and not in the table's order.

Column: 41598_2023_Article_27675.nxml--Unnamed_0
Caption: We used the **2**  Non-coding mutation hotspots in urine cpDNAs across stages and grades of incident BCADGRG6PLEKHS1WDR74TBC1D12LEPROTL1AnySensitivitySpecificity
Genes (5): ADGRG6, TBC1D12, LEPROTL1, WDR74, PLEKHS1
